Paper: PMC10153346
Gene lists read by software from the paper's tables and supplementary files (Rummagene). Names were converted to human gene symbols, whatever the organism studied; row order is not kept.

Column: FEB4-13-881.nxml--Gene_markers
Caption: gene markers of various functional T cells was shown with the TIMER database (Table **3**)  Correlation analysis between RHBDF2 expression and gene markers of different types of T cells with the TIMER databaseCorrelationTh1STAT1STAT4TBX21TNFTh1‐likeCD4CXCR3HAVCR2IFNGTh2STAT6Th17IL17ATregFOXP3TGFB1Resting TregIL2RAEffector Treg T‐cellTNFRSF9Effector T‐cellFGFBP2FCGR3ANaïve T‐cellSELLEffector memory T‐cellGZMAGZMKResting memory T‐cellCXCR6MYADMGeneral memory T‐cellIL7RExhausted T‐cellLAG3LAYN
Genes (32): CCL2, CCR7, CD163, CD19, CD1C, CD2, CD3D, CD3E, CD68, CD79A, CD86, CD8A, CD8B, CEACAM8, CSF1R, IL10, IRF5, ITGAM, ITGAX, KIR2DL1, KIR2DL3, KIR2DL4, KIR2DS4, KIR3DL1, KIR3DL2, KIR3DL3, MS4A4A, NOS2, NRP1, PTGS2, STIM1, VSIG4

Column: FEB4-13-881.nxml--Description
Genes (24): CD4, CXCR3, CXCR6, FCGR3A, FGFBP2, FOXP3, GZMA, GZMK, HAVCR2, IFNG, IL17A, IL2RA, IL7R, LAG3, LAYN, MYADM, SELL, STAT1, STAT4, STAT6, TBX21, TGFB1, TNF, TNFRSF9
